Paper: PMC12674090
Source: Rummagene, which extracts columns of genes from supplementary tables. Genes are given as human symbols even where the study used another organism, and not in the table's order.

Column: MCO2-6-e70513.nxml-TABLE_1-Surface_markers
Genes (6): ALCAM, CD24, CD44, ITGA6, LGR5, PROM1
